Paper: PMC5983878
Source: Rummagene, which extracts columns of genes from supplementary tables. Genes are given as human symbols even where the study used another organism, and not in the table's order.

Column: pr8b00108_si_003.xlsx-a_PLL_interactors-Unnamed_2
Caption: pr8b00108_si_003.xlsx
Genes (280): EEF2, SERBP1, SPTBN2, DCTN5, CMBL, EIF1, PSMA4, HSP90AA1, PSMB3, DHPS, VPS35, KPRP, FARSB, GYG1, PDIA6, LYPLA1, ACLY, LDHA, CDV3, PRDX6, SRSF1, RPL4, RTRAF, RLIG1, RPS5, BTF3, PRCC, CHMP4B, TAGLN2, ADH5, PPP1CC, RPS29, TPI1, GRB2, CCT2, CCT7, MDH2, RPS8, PM20D2, PAFAH1B3, PSMC6, GAPDH, LTA4H, CHUK, HSPA4, SLIRP, RPS12, TCP1, TPM4, RPL8, GEMIN4, STMN1, ELOB, MCTS1, ACTN1, ALDOA, EIF3E, SEPTIN11, FHL1, CCT4, PSMA1, HARS1, MYG1, ANXA5, DNAJC2, MARCKS, TALDO1, CCT6A, TSSC4, DSG1, TBL1XR1, DR1, ALDH1A2, PPP1CB, RPS15A, CKS1B, RPL36, COPB2, RACK1, UBE2K, RPL38, KPNA2, PSMB1, RPS10, AIMP2, PSME1, GET3, AP3B1, HNRNPA2B1, RPS3, PCMT1, GALK1, YWHAE, ZNF706, IST1, RPS15, ISOC1, ATXN7L3B, TARS1, ANP32B, GSR, TFG, C1QBP, GTF2E2, PSMA7, HSPE1, PSIP1, PFN1, CSTA, GLOD4, BCCIP, VPS29, XPOT, RPS7, GPI, ANXA6, ILF2, CAPRIN1, BAG5, AHCYL1, HSP90AB1, RARS1, MYL6, SRSF2, EWSR1, CCT5, GSTM3, PYM1, HNRNPD, U2AF1, YWHAZ, KPNB1, SRI, PFDN6, PEBP1, GLO1, GDI1, PPIL1, UBQLN2, LSM8, PSMA6, LUC7L, RAB1A, PSAT1, RPS14, FABP5, SET, CCT8, CAND1, RPS19, FSCN1, TPD52, HNRNPA3, RPL13, WDR77, IPO8, PSMD11, PSMD2, DYNLL1, GFUS, ACAT2, LSM3, PRMT1, CS, GINS3, PPIA, PPP2R1A, HSPA8, PNP, MAT2B, STMN2, THOP1, RAD23B, RPL14, EIF3B, COPE, SNRPB2, PRPS1, UGP2, RPL21, NUDT4, YWHAB, HMGCS1, EIF4E, WDR1, PRDX3, H1-4, EIF3I, RPL35A, MTHFD1, CAP1, UCHL1, UCHL5, PRDX5, NANS, FH, PPIH, TPT1, GMNN, PSMB2, PPP2CA, EIF3G, DARS1, ARPP19, RPS23, OLA1, RPS4X, CMSS1, COPA, SEC31A, EPM2A, RPS9, PRDX1, PSMB6, YWHAQ, RPS17, HSPA2, GMPS, RPL27, RPL18, DDB1, KNSTRN, RPL3, LACTB2, EIF2B1, CUL3, FUS, THOC6, VPS26A, RPL9, NUDT5, PPIB, EEF1B2, YBX1, PCBD1, TNPO1, ATXN10, PSMD14, SNRPA, CHTOP, RNPEP, S100A11, PRMT5, RPS18, CROCC, NPM1, HSPD1, PRDX2, CLTA, DCD, RO60, RPL7A, CAPN2, RPL5, CYCS, H4C1, ZNRD2, PSMC5, AP1B1, HSP90B1, HEBP1, NACA, ANXA7, TSLIG3A, DCAF16, PABPN1, FSAF1, AHCY, BLVRA, PFDN1, RPS2, EEF1G, PSMC2, TRAPPC5, FKBP1A, UBE2V2, RPLP2, BCAT1, KBTBD7, PSMB5

Column: pr8b00108.nxml--gene
Caption: Proteasome represents another cluster related to the proteostasis (Figure 3D and **Table 2**)  26S Proteasome Subunits Identified in PL Interactomeacore particle 20SPSMA1PSMA4PSMA6PSMA7PSMB1PSMB2PSMB3PSMB5PSMB6regulatory particle 19SPSMC2PSMC5PSMC6PSMD2PSMD11PSMD14
Genes (15): PSMC6, PSMD14, PSMD2, PSMD11, PSMA1, PSMB5, PSMA7, PSMB3, PSMA6, PSMA4, PSMB6, PSMC2, PSMB1, PSMC5, PSMB2
